Paper: PMC12592578
Source: Rummagene, which extracts columns of genes from supplementary tables. Genes are given as human symbols even where the study used another organism, and not in the table's order.

Column: 12672_2025_3834_MOESM3_ESM.xlsx-data_6-Gene_s; 12672_2025_3834_MOESM3_ESM.xlsx-data_6-Gene_s_1
Genes (7): PRKCB, ESR2, CAV1, CYB5A, PTPRD, SOD2, NR4A3
